Paper: PMC11748578 (part 4 of 4)
Source: Rummagene, which extracts columns of genes from supplementary tables. Genes are given as human symbols even where the study used another organism, and not in the table's order.

Column: 13148_2025_1812_MOESM2_ESM.xlsx-STable7-Unnamed_1
Genes (798): DHRS9, PPP2R3A, CAMKV, SCN4B, CTSA, PKM, LAMTOR1, PPIB, TSEN34, APOL1, LYZ, PIK3R6, MPV17L2, ST3GAL6, CD244, GAS2L1, SRL, STAR, TM7SF2, PMP22, TRIM71, ZNF683, ELANE, SORL1, IQGAP2, SLC25A5, SLC4A11, CDA, GLA, SLC26A11, GPD2, GCDH, IGF1, SAMHD1, PARD6A, MCM10, CLC, LRG1, FASN, RASGRP3, CHRNA6, CFH, CTSZ, SRC, MSRB1, TANC1, S100A6, MCM4, PKIB, SLC1A3, PTGR1, HSPH1, BLVRA, ORC1, C1GALT1C1, CHI3L1, GYG1, TFEC, SIGLEC15, MARCHF1, CLDN23, NUDT1, SDF2L1, SCUBE1, IFI30, AOAH, KREMEN2, TPST1, HSPA8, MAGED1, NBL1, FAM151B, NAGA, RHEX, ADAP2, COTL1, HSPE1-MOB4, PIK3R5, PAGE2B, CDC25A, HSPD1, RAB7B, FOXA1, PRR19, TMEM74B, PRCP, GPR158, COXFA4, PRPF4, ACP3, NANOS1, ZWINT, NECTIN1, BEGAIN, ECM1, PRKAR2B, RECQL4, NME1, RALGPS2, PIR, ANXA8L1, PRDX4, TTN, MS4A4A, LILRA5, CPSF4L, CHCHD10, PGBD5, HSP90AA1, TCF15, SIRPB2, NUTF2, AQP3, SLBP, LEFTY2, GRIP1, QSOX1, TMED9, CHRM4, TFRC, PROS1, TDRD9, HCST, CUEDC1, KPNA2, TMEM200A, MAP3K6, GPR82, MARCO, CST3, RNF175, HHLA2, NQO1, VCAN, RPUSD1, DNAJB11, MYDGF, SF3A3, METRN, B3GLCT, GCH1, SERPINB10, ARPC5, PLB1, GRWD1, GRK5, POMGNT2, CRELD2, TYMP, LILRB3, RCN3, REDIC1, PDIA4, HAL, TRIP13, ITGAM, ALYREF, P4HB, COL14A1, SPATA33, GINS2, SNPH, TRUB2, OSR2, LPAR5, NCAPH2, P2RY6, CMTM7, FYB1, MYL9, ITGA4, ECHS1, SDHA, WDR90, LRRC20, LDHD, CD81, ID1, EPHB2, ABCB10, MNDA, ERCC6L, SLC2A4, PIWIL4, SP140, CD163L1, CETN2, CD59, LRRC26, HMSD, LAMA5, PDE4DIP, ACVRL1, THEMIS2, FAM110B, JAG2, NDUFA1, CTSL, INSIG1, CLMN, NR2F2, TRIM14, CSPG5, MYH10, NTHL1, RASL11A, GCA, NPC2, CMBL, GLO1, TNNC1, GRIN2C, TUBB4B, CTSV, HLA-DMB, ARHGDIA, MAGEA3, A2M, GSN, C1QA, ZBTB47, UNC5CL, HSPA6, FCGR2B, DNM3, SIVA1, NOC2L, PLIN2, GBA1, HEXB, CLEC17A, CDH15, PARD6G, CCDC73, PWP2, IL10RA, HSPA4L, MPO, TMEM106C, TMOD1, ERG28, PRICKLE4, CTCFL, ABI3, MYCL, GSTP1, SLC24A4, PTRH1, NXN, NUP37, DYNC2I2, BST2, PHB1, ASAP2, MRPS7, DTX4, MICALL2, RHOH, ILDR2, TASL, SERPINB2, CXCL8, LRRC45, APOBEC3A, CMPK2, MGST1, MAP3K9, RRM1, GALR2, CXCL16, GRN, FBXW10B, IL7R, PHLDA2, MT2A, RENBP, SLC6A13, SLAMF8, CXCR2, WNT5B, CTSD, TIMP2, CES1, IDI1, KCNH7, COPRS, TM4SF19, FARSA, SIGLEC11, EMP1, MYBL2, DCANP1, RAB3A, CACNA2D3, PODXL2, ABCA9, APOBEC3H, ADISSP, HPSE, FAM124A, SLC51A, VCP, TUBA1B, CTSO, RNASE2, LRRK2, COX6B1, OTULINL, LRRC3B, RRM2, CYP4F3, NEFH, CTSF, BDH1, UPK3A, DHCR24, CLEC2L, OLR1, NAIP, CNPY4, SLC12A7, GDF6, SLC35F1, SLC22A31, CCR7, PLIN3, UAP1L1, SLC2A6, TYMS, ATP5MF, STMN1, MOSPD3, HS6ST1, ISG20L2, ACO2, FAM194C, CYTIP, DNAAF19, GPI, DENND2C, DNAJA1, AHSA1, VAMP8, CALB2, BLK, RGS18, ARHGAP10, PGAM4, BPI, SLPI, PASK, SIGLEC6, FKBP2, TSPAN13, ELOVL3, FGD2, TCF19, FCER1A, ATP5MC1, ADAMTS18, EPX, ABHD11, CYBB, KCNH4, TBC1D9, GGT5, PRKCA, HLA-DRB1, OAS2, EPHB6, CCR5, GAL, ROMO1, TK1, PSAP, PDIA6, CSF1R, MELTF, ANXA1, JPH1, CD84, POLR2L, NEDD4L, FOXD2, BICDL1, TCF7, CHN2, CD1D, PGAM1, MT1G, AP1S3, TPSB2, MT1E, LIPG, CORO2A, COX7B, KLF5, PRDX1, CD2AP, SERPINB8, MT1M, KCNK13, HSPE1, NMB, KCP, MCAT, SEMA3D, CD69, GBGT1, UNG, THBD, CD180, RNPEP, ATP5MC3, MYORG, E2F7, MEFV, COMTD1, SNRNP25, DHRS11, MCEMP1, TMEM273, MBLAC1, ENHO, MOK, SKP2, SAGE1, CD300LB, FABP5, EPHA1, TMT1B, SIGLEC5, ASPHD1, CCT3, TSLIG3A, ANXA2, HLA-DRB5, OSBP2, ITGA9, INPP4B, CILP, DDTL, CACYBP, RHBDL3, LGALS9, REPS2, KCTD12, VKORC1, CTAG2, MED31, ARHGDIB, FAM114A1, CFD, BDNF, KIAA0040, CA6, GPC1, CARMIL1, DUSP9, TONSL, EHD4, CAT, KITLG, RANBP1, PRSS16, COL24A1, NRP1, STON1, QRFP, POLR1G, ABTB2, CAMSAP2, UBE2T, SQLE, ALDH4A1, B4GALT5, HOXC10, MS4A3, ATP6V1C2, SIGLEC10, TENT5A, MFGE8, ADM, LPXN, HSP90B1, MT1X, FRMD3, PYGM, CYB561A3, NCF2, DBNL, DNAJB5, STAC, EGFL7, DOCK4, CLEC5A, PHTF1, SCD5, TUBB2A, LDHA, TNFSF10, CD38, HSPA5, F2R, UBL5, PNOC, PHACTR1, LPAR6, GMPR, PRG2, BST1, F13A1, FAM222A, DCBLD2, PHETA1, TMSB10, LGR4, ADGRE3, TUBA4A, MLF1, HSPA1A, SLC22A4, NXT2, POP1, DERL3, CD74, BIK, MCM3, LHX2, MCUB, ECE2, TMEM45A, ZBTB42, FTL, PIK3R2, GADD45GIP1, SLC25A1, DNAJC5B, GTF2A1L, APOBEC3B, RIBC2, RAB39A, TENT5C, CCDC78, PCNA, CCNA1, CEBPE, KCNQ3, TYROBP, NDUFB6, TNFRSF8, RNASE3, CASS4, VWA5A, ST8SIA6, SIRPD, MEGF6, TOMM6, GRIN1, TPBG, STAP2, S100A12, MAP7, LPCAT1, FAM81A, AIG1, SMYD3, POLD1, MGLL, S100A9, HLA-DPA1, THOC3, CPVL, CLCN1, TNFRSF11A, SNX9, OAT, TRIM36, ADI1, SIPA1, SOD1, CEACAM4, NCF1, CA2, PDE4B, PDK3, TMEM92, GFI1B, CYP11A1, CLPB, HPDL, STRA8, GAPT, TUBG1, CALR, SLAMF6, MAP2K3, CHST2, ANO7, FOXRED2, SESN3, CFAP99, PLAC8, SLC45A3, HSPA1B, ZDHHC23, PIERCE1, RAB38, CD320, FGL2, ENTPD7, ALCAM, FEN1, SRGN, CLPTM1L, PTAFR, HLA-DPB1, CCNE1, SLC29A1, SPOCK3, IL22RA2, TSPOAP1, CD82, S100A4, KMO, CLEC4C, GM2A, LYPD8, COQ2, MYL6, GSG1, RNASEH2A, ISOC2, MYBPH, ATP6V0D1, MAN2B1, CCL23, SLC35B2, NDUFS5, HLA-G, DPH2, CKB, MTURN, ELL2, TMEM176A, SULT1A4, CD68, DNAJA4, TIAM1, IFI27, ENAH, PTX3, UHRF1, CD52, TMEM130, TEKT2, ASRGL1, MANF, NOS3, TUBA1C, DDT, MPZL2, CYBRD1, INKA2, NUDC, RRP9, CD93, ALDH1B1, HRH4, PRADC1, PCOLCE2, NLRC4, TUBB3, CENPM, KIF21A, COX6B2, TOMM22, HLA-DQA1, BEX1, LYNX1, MARCKSL1, ENDOD1, CIMAP1B, ADAM15, DCTPP1, IGFLR1, SASH1, MEI1, TBL3, CLSPN, DCDC1, CR1, KCNA3, P2RY2, CDK14, VIT, SEC13, TDRD7, MAN1A1, IL23R, TTC39A, HSD3B7, PYCR3, OGDHL, COL8A2, GPR20, CISD3, LRWD1, TUBB6, PDIA3, PRG3, TMEM86A, G6PD, UQCR10, NT5DC2, RIPOR2, TCIRG1, ACSM3, SH2D3A, HSD11B1, COL4A1, SERINC2, GPR153, CLUH, HYAL3, ACTL8, FDXR, PNP, LSP1, OGDH, SCG2, PLCB4, GPR68, GBP5, LIG1, ADA2, TUBB, MYO7B, SLC44A1, DAPP1, BMP8B, MPEG1, GLMP, IL1B, CLEC12A, SLAMF7, HLA-DOA, ANXA8, MRPL36, STON1-GTF2A1L, SH2D4A, MSRB3, SEMA6B, PTGER2, OSBPL5, SPR, SPINK2, MS4A6A, NEU1, ADGRE1, AKR1C3, TBC1D2, RNASE6, PPA2, NFAM1, NETO2, ABCA6, ANKRD22, LILRA6, SELENOW, CCDC167, CCNE2, FKBP4, FAM111B, HSD11B1L, FUOM, HMOX1, MPZL1, PAOX, HYAL2, MRPS12, HLA-DQA2, GPR183, LDLRAD2, TIFAB, KHDRBS3, SCO2, SEMA3F, KIAA1755, EBP, SIGLEC14, FCN1, FAM187A, PRTN3, TIMM21, FCAR, MYOF, GPRIN1

Column: 13148_2025_1812_MOESM2_ESM.xlsx-STable8-Supplementary_Table_8_Log2_transformed_normalized_counts_of_human_leukocyte_antigen-related_genes_following_AZA; 13148_2025_1812_MOESM2_ESM.xlsx-STable8-Unnamed_5; 13148_2025_1812_MOESM2_ESM.xlsx-STable9-Supplementary_Table_9_Log2_transformed_normalized_counts_of_human_leukocyte_antigen-related_genes_following_DAC; 13148_2025_1812_MOESM2_ESM.xlsx-STable9-Unnamed_5
Genes (19): HLA-DQA1, HLA-C, HLA-F, HLA-DPB1, HLA-DMB, HLA-DQB2, HLA-G, HLA-DRB1, HLA-DPA1, HLA-DQA2, HLA-B, HLA-DRA, HLA-DRB5, HLA-DOA, HLA-DOB, HLA-DQB1, HLA-A, HLA-DMA, HLA-E

Column: 13148_2025_1812_MOESM2_ESM.xlsx-STable8-Unnamed_6; 13148_2025_1812_MOESM2_ESM.xlsx-STable9-Unnamed_6
Genes (20): HLA-DRB5, HLA-DQA1, HLA-DRB1, HLA-DOA, HLA-A, HLA-F, HLA-C, HLA-DMB, HLA-DQB2, HLA-DOB, ID1, HLA-E, HLA-DPA1, HLA-G, HLA-B, HLA-DQA2, HLA-DPB1, HLA-DRA, HLA-DQB1, HLA-DMA
